Paper: PMC7100584
Source: Rummagene, which extracts columns of genes from supplementary tables. Genes are given as human symbols even where the study used another organism, and not in the table's order.

Column: Table_1.xlsx-S1-Gene_Symbol
Caption: variable tumor types (Figure 6D), suggesting hybrid E/M phenotypes contribute maximally to E–M heterogeneity (**Supplementary Table S9**)  Abundance of hybrid E/M samples in different tumor types  Click here for additional data file
Genes (71): ANKRD22, KRT19, ST14, ADGRG1, PPARG, BSPRY, AP1M2, CDH3, HNMT, CDS1, STAP2, MUC1, PRSS8, TACSTD2, MAL2, GALNT3, TGFBI, MAPK13, TMC4, DSP, PRR5, MMP2, GRHL1, ANTXR2, ENPP5, AXL, TNFRSF21, EPPK1, KRTCAP3, SPINT2, S100A14, SSH3, GALNT5, GRHL2, TC2N, EPHA1, CARD6, TMEM45B, SCNN1A, LIX1L, NRP1, ERBB3, FN1, SH3YL1, MPP7, TSKU, XXYLT1, TMEM125, ADGRF1, SERINC2, EPN3, ZEB1, PATJ, TJP3, CDH1, MPZL2, CLDN4, ELMO3, PRSS22, EVPL, RAB25, ESRP1, VIM, CRB3, CLDN7, ITGB6, FXYD3, SHROOM3, KLC3, EPB41L5, RBPMS

Column: Table_1.xlsx-S2-Gene_name
Genes (43): CRIP2, THAP4, TAF4B, CD47, ACTN4, TMEM182, REXO2, PPFIBP1, SNX13, CDK2, CLDN7, SAFB2, MBTPS2, ZNF490, RC3H2, MTAP, CLU, VIM, OVOL1, GRHL2, OSM, LIG3, PLEKHB2, AFF3, ANG, UBE3C, CDH1, ADAMTS7, PDS5B, RNASE4, GGCX, MBNL1, SLC25A42, CARF, HUNK, COG1, PACSIN1, CSMD1, NEURL1B, LRRTM1, CCNF, CEP135, RNF150

Column: Table_1.xlsx-S3-Gene_name
Genes (309): FN1, VSIG4, ISLR, MAP7, ELMO3, ZFPM2, LHFPL6, PHLDA2, COL6A2, CALD1, SERPINF1, TSPAN1, ERBB2, CDH1, COL5A2, FBLN1, FUT3, LRRC1, CDS1, GNG11, PLLP, EHF, GZMK, MAF, HEG1, CLDN7, FLI1, CTSK, GALNT7, ANK2, CYP1B1, SYNM, LY96, MOXD1, SDC2, BSPRY, MLPH, TJP3, SH3YL1, FA2H, EMP3, JUP, CHRDL1, FBN1, EFEMP2, SPARCL1, NUAK1, GAS1, KCNJ8, SPARC, PPL, ESRP1, SFRP1, MYO5C, RARRES2, AXL, GRHL2, TAGLN, WIPF1, PMP22, EPS8L2, CLEC2B, C1R, PALM2AKAP2, ITM2A, MMP2, AP1M2, MRC1, SLC44A4, ECM2, F11R, CDH2, STON1, DHCR24, FGFR3, CKMT1A, MAPK13, SYT11, KRT7, VCAM1, PLPP2, C1orf54, SPOCK1, FSTL1, BGN, SLC35A3, MS4A6A, AKR1B10, GLIPR1, CCL2, TFF3, PDGFC, DSG2, AKAP12, JCAD, COL15A1, FXYD6, CXCL12, ABHD11, CSRP2, PERP, VAV3, NR3C1, MYO6, EPS8L1, GPRC5A, S100A14, PTPRF, SPAG1, FHL1, TUBB6, CLDN3, FAM174B, COL6A1, MST1R, BIK, VAMP8, PTK6, EZR, F13A1, MUC1, PTGDS, ZEB2, GPM6B, VIM, MFAP4, GFPT2, SYNE3, CBLC, GDF15, PRSS8, DDR2, STYK1, GMDS, IFFO1, ESRP2, CSF2RB, CEACAM1, TPD52, OLFML2B, RNF128, RAB25, FXYD3, TTC39A, SRGN, ST14, NQO1, PLS1, IL10RA, EPCAM, TRPM4, EPN3, SLC16A5, TCF4, ATP2C2, TOB1, RAPGEFL1, RBM47, CEACAM6, IGFBP5, EXPH5, SRPX, SNAI2, PRR15L, KRT19, CORO2A, AGR2, OLFML3, COL14A1, MAFB, AKT3, PSCA, LLGL2, CEACAM5, SORD, MPZL2, SDC4, WWTR1, FYN, MYL9, CXCL13, LOX, SACS, TACSTD2, DSE, DPT, MYH10, ENPP2, ZCCHC24, PLEKHO1, GLYR1, GIMAP4, IGF1, TJP2, SYNE1, LAD1, SAMSN1, IL20RA, TUFT1, SFRP4, ELF3, MANSC1, KRT18, CXADR, SLC2A3, POF1B, OCLN, OVOL2, GREM1, FERMT2, MAP1B, CLIC4, GUCY1B1, TWIST1, MEOX2, TFF1, EVI2A, ASPN, PTX3, CEP170, CHN1, INAVA, EFEMP1, SPINT2, SPINT1, STAP2, CCL8, TNC, DSP, COLEC12, FGL2, CDH11, CRISPLD2, GEM, ARHGAP8, ERBB3, MYLK, PLN, RUNX1T1, CLDN4, CD2AP, TSPAN8, PDZRN3, PGCKA1, CDC50B, FLRT2, VCAN, FUT2, JAM2, BICC1, ZEB1, PTPRC, DDR1, GALE, CAV1, AP1S2, ANGPTL2, BCAS1, TNS1, TMC5, BNC2, CRYAB, ABCC3, ARHGAP32, PLXNC1, UCHL1, SOBP, TUBA1A, MISP, C1S, MS4A4A, TOX3, CXCR4, ADGRG1, FAP, RAB11FIP1, S100P, SLIT2, PCOLCE, KRT8, TPM2, QKI, DCN, GIMAP6, PKP3, TMPRSS4, SERPING1, CD24, CEACAM7, CYB561, GALNT3, PTGIS, TRPC1, CDK14, TMPRSS2, AZGP1, JAM3, SCNN1A, DPYSL3, RECK, LSR, HDHD3, CAVIN1, MPDZ, NAP1L3, CD163, RGS2, SLC67A1, SYNGR2

Column: Table_1.xlsx-S4-Gene_Name
Genes (216): TPM2, FAM216A, MAP1B, ARHGDIB, TRIM31, GLYR1, CAMK2N1, ELMO3, KCNK1, TRPC1, EHF, RAB25, GRHL2, SHANK2, LAD1, ITGB4, AP1S2, FXYD3, PYCARD, CEP170, ANK3, P3H1, SLC37A1, LCN2, RABGAP1L, SCEL, LOXL2, TUBB6, MYL9, RHOD, IRF6, ANK2, LSR, CDS1, CDH1, AKAP12, CHN1, ARHGAP8, KLF5, FSTL1, MST1R, COMT, PTK6, INAVA, EXPH5, CD9, POPDC3, AXL, LHFPL6, SOAT1, SH2B3, FERMT2, TMEM158, S100A14, RBM47, FBP1, MAP7, SRPX, SH2D3A, UGT1A1, COL5A2, B3GNT3, SLPI, MALL, EPS8L1, VAMP8, BLNK, AGR2, FA2H, GALNT3, ST14, HPGD, TSPAN13, EPS8L2, KRT18, DDR1, TSPAN1, MYO6, AREG, CD46, EMP3, VIM, POGLUT2, KRT19, ELF3, ITGB6, PGCKA1, VGLL1, CEACAM6, TTC39A, ALOX5, MAPK13, ERBB3, S100P, LY75, SSH3, ESRP1, ERBB2, ADIRF, CNKSR1, CYP4F3, SACS, POF1B, TNFSF13, LGALS1, ESRP2, PLS1, ARAP2, MYO1D, STAP2, TMEFF1, CAVIN1, ERMP1, ARHGEF5, ZEB1, RECK, PERP, TOX3, DSP, EVPL, ADAP1, SPARC, ZNF165, PRSS8, PMP22, TGFA, MYO5C, JUP, ANXA4, SOBP, TACSTD2, ADGRG1, SPINT2, SERPINE1, PLXNB2, TMPRSS4, IL20RA, OAS1, HNMT, TJP2, SH3YL1, SFN, KLK6, CLDN4, SORL1, MSN, ATP1B1, BIK, AP1M2, SERINC5, OCLN, IL1RN, CEACAM1, FOXA1, MXRA7, C1orf116, MISP, GPX2, CAPN1, KRT15, DTX4, ABCC3, ALDH3B2, CKMT1A, MANSC1, HES1, EPCAM, CYB561, MPZL2, CBLC, SPINT1, GRB7, ATP2C2, EPHA1, TMPRSS2, TGFB1I1, LLGL2, DENND2D, TOB1, PPFIBP2, SYNGR2, MYH14, CDC50B, OVOL2, SDC1, ICA1, MGST2, ANXA9, MTUS1, BAG2, AQP3, SCNN1A, TMC6, GJA1, KRT7, PKP3, XBP1, RAB11FIP1, TSPAN15, GFPT2, FHL1, PPL, CTSH, NHERF1, DSC2, DENND5A, CALD1, EPN3, F11R, BSPRY, KRT8, RAB20, CLDN7, ETV1, CDH3, TUBA1A
